Paper: PMC12008938
Gene lists read by software from the paper's tables and supplementary files (Rummagene). Names were converted to human gene symbols, whatever the organism studied; row order is not kept.

Column: 12935_2025_3783_MOESM2_ESM.xlsx-Sheet1-GeneUID
Genes (654): MCM7, NCAPH, FANCA, CCDC80, ARHGEF39, CD300C, KCP, ABAT, NPY4R, ZMAT3, SLFN5, CDH18, HMCN1, EPHA5, RYR2, MEIOC, PLXNB3, PMEPA1, SLC6A13, MYBL2, C2orf66, ITGA2B, CLIC3, RASSF5, TRAF5, HSPB8, IGSF9B, ACER2, MX2, DMC1, PLCL1, E2F1, CASP1, GPR132, ELOVL2, PLK1, GOLGA8Q, DUSP8, TM4SF4, SLC7A8, MPP2, PSTPIP2, TRPM8, ATOSB, SEMA4A, CYP24A1, SLC14A1, DNAI3, BGN, CDKN3, PRRX2, PSG4, PINLYP, BST2, FGD4, EDIL3, GPR78, IGFL2, SSC5D, PCDH9, HCLS1, DHFR, C1QTNF1, NSG1, SYT12, MCM5, MYO3B, OSR1, PCDH1, DYSF, RAD51AP1, NUF2, SLC9A9, CTSS, SLC43A2, LIPH, C11orf96, CLEC19A, MMP12, IFIT3, SLC10A4, TGFBI, TMPO, ORC1, ALDH3A1, GPR85, BTBD19, DUOX2, OAS2, PTGFR, COL20A1, TTR, FHL1, SAMD9L, MLLT11, PSG1, TNFRSF19, IGFBPL1, FAM81B, GLIPR1L2, XK, TNFSF14, ADAMTS14, P2RX6, ANKRD30B, SEPTIN3, LPXN, GASK1B, MPZ, H2BC4, TFCP2L1, STC2, DHRS9, NPTXR, NPC1L1, DYDC2, ZNF883, STMN1, MX1, TSPAN10, TTYH1, SPTBN5, PLA1A, FBXO43, RUMY2, CYP46A1, COL6A3, NEK2, ANKRD1, CAMKV, VAT1L, CALB2, SAPCD2, DYNLT2B, IFIT1, ROR2, CTSO, AADAC, FANCE, TBX6, TNIK, AP3B2, RTL9, PLXNA3, IQGAP2, SBK1, KIAA0825, APOL1, LGI4, CENPM, LAMA4, SHBG, CLCF1, GLDC, SAMD14, MTUS1, POLE2, KIF14, TBX2, KRT34, TMPRSS7, KMO, SLC4A4, NOS2, CSRP2, PORCN, SCG3, KIF11, AURKB, ZC3H12B, ALS2CL, CSAD, SYNC, FLRT3, LASP1NB, NRCAM, NABP1, DCDC2C, KIF18B, PRIM1, TCHH, RIGI, FANCD2, NMU, GALNT15, TMEM217, C1QL4, ASRGL1, C2CD4C, GPX3, SHISA3, PIK3IP1, TICRR, SUGCT, SCG2, MYB, CLDN3, GIPC3, CCDC121, RGPD1, CMKLR2, GARIN1B, SLC1A2, TMEM132B, EXO1, TMEM45A, SLC51A, DOCK2, LRAT, DPP4, LY96, PGM2L1, VTN, PDCD1LG2, GINS2, TMEM63C, ABCC9, SERPINE1, WNT10B, SCN2A, INHBB, TXK, CDH6, PIK3R3, SERPINI1, TTPA, RXFP1, PCSK1N, PIK3C2G, LYRM9, ITGAX, GPR19, SLC2A12, LRRC32, RAB27B, ABCA12, POLD1, SLITRK6, ACOT12, ESPL1, SPAG5, GUCY1B1, ITK, SKA3, KRT81, BMP1, LIMS2, TERT, TMPRSS9, SNAI2, CCN5, CRISPLD2, RAB17, GARIN5A, YBX2, SLC44A5, ZNF91, FGFR4, GRIK2, HMMR, ADAMTS3, H4C16, TNFRSF1B, HES7, GCKR, FRMPD4, NECAB2, CEACAM1, ZNF843, BLM, APOBEC3B, E2F2, RIPOR3, FCGBP, DRC10, CDT1, ECT2, ADAMTS2, CENPH, STAT4, TMEM178A, SLIT2, FBXO32, SPTLC3, VWF, TBC1D10C, MAB21L3, CTSB, H2BC21, HMGB2, EXOC3L1, TROAP, LRRC31, ABCC11, SERPINE3, RNF152, CCL5, CPQ, HBQ1, CDKN2C, NIPAL3, RRM2B, ITGB3, AKR1C1, RPTN, AKR1C4, ABI3BP, PLEKHA6, MUC19, ZNF785, ITGB6, MMP24, CYP4F12, ALDH2, GPNMB, EHF, PIGZ, SLAIN1, DUSP9, SELPLG, DTNA, MAP1B, RASGRP3, SDR16C5, H2AC6, SLCO1A2, SMPD1, SPMIP1, DNAH12, PROM2, CYGB, CDC20, CXCR4, H2BC18, FSCN2, EDN1, RADIL, SGO1, ANKRD63, PIF1, OXCT2, LARGE2, HRH2, PBK, SLC28A3, SPC25, PAMR1, NR5A2, KLHDC8A, CHDH, PLB1, CFHR1, TRIM74, UHRF1, KCNK6, CLCA2, DHRS2, RAD9B, ANXA10, PRRT2, TRIM22, IFI6, GSC, IL1B, PTCHD4, SLCO4A1, SEMA3E, C3orf80, C1QL1, AKR1B15, CENPW, SRRM3, STRC, TFEC, ATP6V0D2, FSTL3, C11orf86, ABCA8, LUM, NTN5, AKR1C3, PLXNA4, SLFN13, EME1, ROS1, VCAN, DIO2, COL24A1, PCDHGC5, IDO1, FNDC4, MCM2, UGT1A7, CALCRL, GARIN1A, DEPDC1B, NGF, USH2A, MYO15A, ANO1, DDX60L, FBXW10, TP53I3, RUMY3, DNAI4, STRA6, CRYM, RNF128, PHGDH, COL28A1, CATSPERG, CLTRN, EZH2, LDLRAD2, GPX1, CXCL1, CENPU, EFNA3, MATK, RRAD, PTPRQ, UBA7, FLT4, E2F8, EGR1, ADA2, TP53INP1, LFNG, ABCA6, CHI3L2, KIF15, PKN3, VGF, COL5A1, PNLIPRP3, IFI44L, ADGRF3, PTTG1, PRKCG, IL6, LBH, TRANK1, CCNA2, IL7R, NAALADL2, IL13, SPON1, SEMA3B, SH3TC2, ACVR1C, SLC30A3, LIN9, L1CAM, PDE6G, NRARP, NR3C2, PDGFRA, RTL1, STAT2, CHPF, CDC25C, SHC2, DHRS13, LAMA5, PTGS2, CTSV, CENPA, HSPG2, IL33, PRR19, TRIM73, INHBA, LHX2, CRABP2, NOTCH3, SERPINE2, RUMY4, INPP5D, MKI67, ARRDC4, MYL9, PLEKHS1, MAP2, CDKN1A, DEF6, BAIAP3, RTN4RL2, NAP1L3, GBP3, IFNA1, ARMH4, HOOK1, FBN1, CAMK2B, COLEC12, IFI44, ADGRA2, HRNR, FOLR3, ABCC6, ZIC1, GATM, SULF2, ANKRD24, ADAMTSL1, KNL1, ZBED2, IFIT2, CRYBG2, MYLK2, GNA15, RINL, ESRRB, CDC45, ACSL6, CPA4, RMI2, CXCL8, SHC4, DNAJB4, HGD, MMP7, KRT86, SYNPO, AVPR1A, S1PR1, MLXIPL, DGKI, ASPM, SLC16A10, GPR155, INPP4B, SRPX2, SLIT3, OASL, ISG15, PDE1C, KIF2C, EPPK1, CFH, HAPLN3, C3, ZYG11A, RAD54L, RUNX3, CD24, MR1, CES1, STOX1, MCM10, GNAO1, N4BP2L1, PLK4, RGS4, RFLNB, CYP1B1, CA2, CLSTN2, CACNA2D3, MYOZ3, RHCE, TXNIP, LRP1, HPX, PSRC1, LYNX1, PHACTR1, DKK3, TK1, GBP1, FETUB, GRHL1, RND3, FOXM1, PSG5, EPCAM, TUBB2A, ADM5, BLNK, MBOAT1, TSPAN7, TMEM47, CRYAB, FPR1, NLRP10, SLFN11, RSAD2, MYLK4, CNTN5, ACKR3, NIBAN3, FLG, PAPPA, ERBB3, KIF26A, SULT1C2, IGIP, LMNB1, HASPIN, SLITRK3, DMGDH, PAX5, RFC4, TOX, DHX58, H4C8, HOXD13, NECTIN4, SERPINB2, SLCO1B1, MMP25, PDE9A, SLC6A12, SPTB, ZBBX, SPX, PKMYT1, SLC15A3, TG, APOBEC3H, TUBA1A, SPP1, HMSD, SLC40A1, DYNLT4, CP, IAPP, GAL3ST1, ERCC6L, HOGA1, ABCA9, ENTPD3, AKR1C2, ARHGAP15, LRRC73, RBMS3, TACR2, TMEM8B, MCIDAS, CCNB2, KIF26B, C1S, LRP1B, FN1, NCAPD2, NPY4R2, IL3RA, TNC, GLRX, ANXA8, CACNA1A, ZDHHC19, VSTM2L, CENPF

Column: 12935_2025_3783_MOESM2_ESM.xlsx-Sheet1-Symbol
Genes (654): AKR1C2, ZMAT3, TRANK1, ABCA8, IGIP, ABI3BP, PIF1, PINLYP, PSG5, C1QL4, SPMIP1, MATK, SDR16C5, MYL9, RUMY4, VCAN, NTN5, MCM7, ARHGAP15, KCP, RASGRP3, FANCA, SLC28A3, FHL1, RTL1, RTL9, PCDHGC5, FPR1, DGKI, KIF2C, ISG15, GSC, POLE2, MYO15A, DOCK2, IL33, CXCL8, LYRM9, DEF6, GUCY1B1, HBQ1, DRC10, WNT10B, FGFR4, CD300C, HMGB2, CDH18, ORC1, MR1, ZBBX, CALCRL, CATSPERG, CASP1, ZBED2, TRIM73, LARGE2, CXCL1, CYP24A1, IL1B, CLTRN, LRP1, UHRF1, RTN4RL2, CTSV, AKR1C3, PGM2L1, BLM, TMEM132B, DMC1, LIN9, S1PR1, DYNLT2B, ABCA9, ATOSB, TSPAN7, CTSO, NEK2, MCIDAS, CA2, SLC6A12, MMP12, TTPA, FGD4, TFEC, SLCO4A1, NRARP, PLEKHS1, SPTB, AADAC, PIK3IP1, TMEM178A, NOS2, CYP4F12, STOX1, PRRX2, H2BC21, SEMA4A, FRMPD4, TMEM8B, MMP25, RNF128, PRRT2, N4BP2L1, DTNA, AKR1B15, CRYBG2, CYP1B1, SHC4, AKR1C4, PLXNA3, INHBB, RIPOR3, ARMH4, CAMKV, MTUS1, E2F2, SYNPO, C3, CSRP2, ELOVL2, CLCF1, CPQ, GPR155, TMPRSS7, L1CAM, SPAG5, LUM, E2F1, CCL5, CTSB, FBXO32, SCG2, ZNF117, PIK3C2G, DPP4, CALB2, MX1, TBX2, RBMS3, BMP1, OAS2, ANXA8, TSPAN10, RGS4, CENPM, LPXN, YBX2, C11orf86, C1S, PRIM1, TNFSF14, ATP6V0D2, CAMK2B, RAD9B, RXFP1, SLFN5, MUC19, LRAT, OASL, SLC14A1, CDC45, PLB1, NECTIN4, TXK, CDC25C, RFC4, TRIM22, MPZ, HMSD, FN1, PIGZ, PROM2, NOTCH3, PAPPA, SLCO1B1, RHCE, CXCR4, LY96, ANO1, CENPF, CLIC3, COL20A1, ZC3H12B, APOL1, RASSF5, DUSP8, CFHR1, GPR78, NAALADL2, CES1, PSRC1, LAMA4, SLC16A10, TM4SF4, C3orf80, ARHGEF39, DYDC2, TP53INP1, IFNA1, KIF11, SLITRK3, PTTG1, KIF26A, NMU, DUSP9, PRR19, TTR, HOXD13, IFIT3, ABCA12, SAPCD2, HGD, PCDH1, PLK1, SRRM3, RAB27B, GLDC, UBA7, HSPG2, MAP1B, FLRT3, BST2, BGN, IQGAP2, SPTBN5, DHRS2, FBXW10, GARIN1B, CACNA1A, IGFL2, ROS1, NECAB2, HOGA1, LRRC73, VGF, TG, MX2, E2F8, EPCAM, COL28A1, PIK3R3, CCNB2, MKI67, ZNF785, LASP1NB, IFIT2, LGI4, IFI6, LFNG, HSPB8, CNTN5, COLEC12, IL3RA, GINS2, EXO1, STRC, TRIM74, IAPP, RADIL, PSG1, ABCC6, RPTN, NLRP10, SLAIN1, ZYG11A, ZIC1, MAB21L3, ZNF883, KIF18B, CHI3L2, ANKRD1, SRPX2, HAPLN3, TP53I3, STAT4, C2CD4C, STMN1, ABAT, SLC7A8, ECT2, LRRC31, ERBB3, CDKN1A, DHRS9, DHX58, TOX, DNAI4, FOLR3, ZNF843, CCDC121, NGF, PTGFR, DYSF, NIBAN3, EDIL3, IGFBPL1, STC2, MMP24, SELPLG, KIF26B, GRIK2, CLCA2, SLIT3, ADM5, SYT12, RAD51AP1, SLC40A1, FBN1, EHF, LIMS2, PTPRQ, IL6, SH3TC2, TNC, ARRDC4, GARIN1A, SYNC, PHACTR1, SLC44A5, FSCN2, DNAJB4, SERPINI1, VSTM2L, CD24, C1QTNF1, EGR1, TNFRSF19, CACNA2D3, FLT4, PRKCG, HRNR, ACSL6, ABCC11, PLA1A, ACVR1C, IGSF9B, KIAA0825, LMNB1, SPX, RYR2, PNLIPRP3, GLIPR1L2, SLFN11, CRISPLD2, CHPF, GNA15, CCNA2, ASPM, RAB17, GPR19, ITGB6, ANKRD24, ESPL1, PDE6G, FOXM1, ADGRA2, CEACAM1, KRT86, RSAD2, CSAD, ANXA10, MCM10, INHBA, ADA2, RMI2, GPR132, SLCO1A2, DCDC2C, CYP46A1, CENPU, ACKR3, KRT34, GASK1B, ADAMTSL1, CDC20, GCKR, TRAF5, INPP5D, MYLK2, SERPINE2, PLXNB3, VAT1L, TBX6, DHRS13, FBXO43, TNIK, SULT1C2, GAL3ST1, CHDH, SLC1A2, MEIOC, RRAD, KRT81, CYGB, GBP1, GALNT15, SERPINB2, RINL, CLEC19A, INPP4B, PSG4, TNFRSF1B, C2orf66, HCLS1, ADAMTS2, SLIT2, NR3C2, SBK1, IFI44L, FAM81B, HRH2, NPY4R2, CMKLR2, H2BC4, CDKN2C, TICRR, GBP3, MLXIPL, LDLRAD2, TMEM217, POLD1, PLXNA4, SLC6A13, CDT1, SNAI2, GPNMB, SGO1, ROR2, IL7R, CRABP2, TTYH1, SCG3, PSTPIP2, RRM2B, ACER2, SHISA3, DNAH12, PKN3, LBH, CLDN3, NAP1L3, FANCD2, SUGCT, ADAMTS14, H2BC18, SHBG, EME1, CDKN3, XK, AURKB, GATM, RUMY2, GRHL1, ABCC9, DIO2, DEPDC1B, SKA3, P2RX6, SLC10A4, FETUB, CDH6, CFH, TACR2, MYB, RIGI, GPX3, PDGFRA, BTBD19, SPP1, RUNX3, MBOAT1, MMP7, MYO3B, MYBL2, ABCA6, EPHA5, DMGDH, IFI44, ANKRD30B, COL6A3, ZDHHC19, KIF15, SULF2, TRPM8, FLG, DHFR, PDE9A, SAMD14, SAMD9L, ITK, FANCE, EFNA3, ITGB3, SLFN13, ERCC6L, SPC25, ESRRB, MCM5, PORCN, DKK3, ALS2CL, GIPC3, CRYM, H2AC6, HMMR, CP, FSTL3, NUF2, OXCT2, TMPO, APOBEC3B, PTGS2, RND3, EXOC3L1, CCN5, NIPAL3, LYNX1, RUMY3, KNL1, TBC1D10C, LAMA5, CPA4, ACOT12, ITGA2B, GOLGA8Q, SCN2A, TMEM47, LIPH, SLC15A3, PDCD1LG2, SLC2A12, TGFBI, NPC1L1, SLC30A3, APOBEC3H, SLC4A4, PAMR1, CLSTN2, NCAPD2, TUBA1A, CRYAB, GPX1, DYNLT4, PBK, STRA6, MCM2, PCSK1N, SLC51A, IDO1, SLC9A9, VWF, TMEM63C, NSG1, NPY4R, HOOK1, SEMA3B, ITGAX, STAT2, TROAP, UGT1A7, IL13, NCAPH, TMPRSS9, PTCHD4, MYLK4, HMCN1, DDX60L, PLEKHA6, ZNF91, PLCL1, RFLNB, EZH2, KCNK6, LRP1B, RNF152, FCGBP, SMPD1, TUBB2A, IFIT1, TK1, C1QL1, COL24A1, TCHH, PDE1C, SEMA3E, VTN, PKMYT1, TMEM45A, SPTLC3, KLHDC8A, ALDH3A1, SLITRK6, PCDH9, KMO, KIF14, C11orf96, MLLT11, EDN1, AKR1C1, SLC43A2, MYOZ3, GPR85, DUOX2, PLK4, H4C8, PAX5, TERT, EPPK1, USH2A, AVPR1A, AP3B2, FNDC4, SSC5D, NRCAM, OSR1, ENTPD3, ANKRD63, RGPD1, ADAMTS3, CTSS, COL5A1, LRRC32, DNAI3, TXNIP, CENPH, SEPTIN3, RAD54L, MPP2, CENPW, TFCP2L1, SHC2, SPON1, HASPIN, BLNK, CCDC80, ALDH2, CENPA, NR5A2, NPTXR, PHGDH, BAIAP3, SERPINE1, SERPINE3, HES7, MAP2, LHX2, GARIN5A, HPX, NABP1, ADGRF3, GLRX, PMEPA1, ASRGL1, GNAO1
